Paper: PMC6367809
Source: Rummagene, which extracts columns of genes from supplementary tables. Genes are given as human symbols even where the study used another organism, and not in the table's order.

Column: 12943_2019_949_MOESM8_ESM.xlsx-even_odd-KIAA1109_fragile_site-associated_protein_FSA
Caption: as extracellular exosome components in DAVID and Exocarta database (Fig. 4c, d, Additional file **8**)  Table S3. Results of mass spectrum. (XLSX 23 kb)
Genes (22): ALB ATP5ME CELSR1 DSG1 DSP ECM1 FABP5 FLG2 HNRNPK HRG JPT1 JUP KSR1 LCN1 NEFH PKP1 PLA2G4B PRDX1 PRDX2 SBSN SLC1A7 TLR7

Column: 12943_2019_949_MOESM8_ESM.xlsx-exosome-ALB
Caption: as extracellular exosome components in DAVID and Exocarta database (Fig. 4c, d, Additional file **8**)  Table S3. Results of mass spectrum. (XLSX 23 kb)
Genes (12): DSG1 DSP ECM1 FABP5 FLG2 HNRNPK HRG JUP LCN1 PRDX1 PRDX2 SBSN
